Paper: PMC7646292
Source: Rummagene, which extracts columns of genes from supplementary tables. Genes are given as human symbols even where the study used another organism, and not in the table's order.

Column: fonc-10-591181.nxml--Target
Genes (6): PTEN TP53 HNRNPA1 BRCA1 RAP1A STK11
